Paper: PMC2965351
Source: Rummagene, which extracts columns of genes from supplementary tables. Genes are given as human symbols even where the study used another organism, and not in the table's order.

Column: main.nxml--Candidate_gene_s
Caption: of the 13 SNPs weighted by their estimated effect sizes in the discovery sample (**table 2**)  Association between SNPs and incident coronary heart disease, cardiovascular disease, and myocardial infarction*MIA3PCSK9CELSR2–PSRC1–SORT1WDR12MRASLPAPHACTR1CDKN2A–CDKN2BCXCL12HNF1ASH2B3LDLRSLC5A3–MRPS6–KCNE2
Genes (10): LDLR, WDR12, SH2B3, LPA, MRAS, HNF1A, PHACTR1, CXCL12, PCSK9, MIA3
